Paper: PMC11329632 (part 1 of 5)
Source: Rummagene, which extracts columns of genes from supplementary tables. Genes are given as human symbols even where the study used another organism, and not in the table's order.

Column: 41419_2024_6969_MOESM2_ESM.pdf-0-Unnamed_0
Genes (15): LRP5, NECAP1, RPS6KA1, ARRDC4, TOP1, GDF11, EIF2AK4, PLAU, OSTM1, CCNG1, MARK4, OGA, UBR1, G0S2, PKD2

Column: 41419_2024_6969_MOESM2_ESM.pdf-1-Unnamed_0
Genes (38): LAD1, DYNC2I2, ANGPTL4, GINS2, NOTCH3, SLC2A1, TYMP, IFI44L, PRXL2B, NECTIN1, SLC3A2, KRTDAP, MUC16, CRABP2, ACSS2, SPINK5, MYORG, PDPN, ACAT2, CYP26B1, DHCR24, UPK1B, CTDSP1, EIF1AD, TMEM184A, MVK, LSS, ALDOC, SPRR1A, TMEM45A, FDPS, SQLE, ADM, C6orf132, ARTN, SLC38A5, ADAMTS1, KLF6

Column: 41419_2024_6969_MOESM3_ESM.pdf-0-Unnamed_0
Genes (85): HJURP, KIFC1, PRR11, CENPE, UBE2C, GDF15, SESN2, SLC7A11, GASK1B, CDC20, NCAPD2, TP53INP1, CDKN1A, FGFBP1, XPOT, BTG2, MDM2, TRIM22, CCNB1, CEP55, CUL9, KRT15, KIF20A, TPX2, NYNRIN, KIF23, PGF, SAT1, ZMAT3, CCNA2, PYGB, H2AX, CCNB2, PTPRZ1, TACC3, LMNB1, ARHGAP11A, MCM3, RRM2B, TGFBI, PLK1, PHF19, INPP5D, SLC12A4, NINJ1, FDXR, HMMR, TNFRSF10B, KLK10, CALML3, SUGCT, BUB1, NUSAP1, PIDD1, IL1B, NADSYN1, HMGB2, ESPN, BUB1B, PRC1, CENPF, TRIB3, XPC, CDIP1, KPNA2, APOBEC3C, TNFRSF10C, GM2A, TMEM229B, TOP2A, MCM6, GJB2, TENM2, KIF14, FAM111B, TGM1, ANLN, TIGAR, RGS12, TM7SF3, DLGAP5, ASPM, LIMK2, CAVIN2, DNAI3

Column: 41419_2024_6969_MOESM3_ESM.pdf-0-Unnamed_3
Genes (84): LOXL2, SFPQ, KIAA0040, FAM111A, CUL9, KRT78, SPRR1A, ETS1, FDPS, ANGPTL4, EGR1, CDKN1A, ZMAT3, HMGB2, FAM110C, MDM2, TNFRSF10B, RRM2B, GM2A, CTDSP1, LSS, TM7SF3, INSIG1, NCAPG, MCM3, SLC6A8, ACLY, TXNIP, MKNK2, RRM2, GJB2, TENM2, CCND2, IFFO2, DDIT4, ADM, ZNF395, SMOC1, H2AX, RPS6KA4, TGFBI, UBTF, FAM111B, CCNF, P2RY2, NDRG1, PTAFR, JUN, ADAM8, HJURP, FADS2, IL33, UHRF1, HK2, GJB6, AREG, CDIP1, SLC2A1, UBE2C, NBR1, ACAT2, LDHA, APOBEC3C, POLH, MCL1, NINJ1, PRNP, ANLN, INPP5D, MCM7, MVD, IFI6, ASNS, PLAT, TMEM97, XPC, F3, TIMP3, BTG2, MX1, SRSF6, EDN2, TFPI2, IVL

Column: 41419_2024_6969_MOESM3_ESM.pdf-1-PSRC1
Genes (88): POLH, HK2, DAPK1, MR1, RACGAP1, RPL22L1, CDCA3, AURKB, MLF2, IL36RN, WNT9A, PHACTR3, SBSN, SPATA18, ANK1, TUBB, FBXO2, PLK3, SPAG5, MFGE8, RPL3, CA2, XDH, SMOC1, KIAA1217, CPA4, NDC80, SEMA3B, KIF18B, CCNF, NOTCH1, GPX1, GALNT5, STING1, MKI67, ANP32B, RRAD, AKR1C1, AURKA, CYSRT1, SCARA3, ISYNA1, COL7A1, ZNF488, SRSF1, GJB4, AKR1B10, ZNF561, EPS8L2, HSPA8, CCN2, DEPDC1, TNFRSF14, KRT24, DEPDC1B, LFNG, CITED4, ETS1, KITLG, KIAA0040, KIF2C, MCM7, STC2, CDCA2, EGR1, TAP1, TEP1, SLC35D1, UHRF1, SLC6A15, GPX3, CKAP2L, UBE2S, LRPAP1, KRT8, MCM5, SULF2, FOS, KIF11, ELFN2, TFPI2, INCENP, TMT1A, UNG, WDR76, CYFIP2, SLC3A2, CDCA8

Column: 41419_2024_6969_MOESM3_ESM.pdf-1-DSG1
Genes (88): SHC1, BAG1, FBXO22, DDB2, COA7, TP53INP1, NCOA5, UBXN8, HMGCR, E2F8, CDCA4, PFKFB4, DPYSL2, SQLE, EPAS1, TICRR, CSTB, KIF18B, PTPRE, KLF4, FLG, TCF19, ACTG1, DHCR7, APLN, HERPUD1, SEMA5A, CSF3, PHF19, C6orf132, KCTD11, FBXO5, IFIT1, TUFT1, MOB3A, PLK1, KIF23, MALL, UBE2S, CALML5, SAT1, NRP2, VIM, EGFR, PTMA, ESPL1, NRG1, MLF2, HMGCS1, FDFT1, BNIP3, DDX60, UNG, SCARA3, GTSE1, PFKFB3, ITPKC, FLRT2, MKI67, DNER, EBP, PLK3, AK4, XYLB, ADGRF1, DHCR24, PRKAR1B, KITLG, EMP2, RGS2, AVPI1, MCM4, EGLN3, MYBL2, BRCA1, PLCB3, MXD4, IGFL1, NRARP, UPP1, ZC3H4, KIF11, MT2A, MVK, METRNL, CDC6, FHL1, ARL4C

Column: 41419_2024_6969_MOESM3_ESM.pdf-2-CKS2
Genes (88): BBC3, MUC1, SLC2A1, MXD4, ECE1, GLTP, IP6K2, WHRN, DGKA, LCE1C, GJB6, GADD45A, XBP1, KCTD15, TOP1, IL20RB, MSH6, EDA2R, NIBAN1, LAMP3, CTSL, BTG3, FLRT3, SFRP1, ACER2, RETSAT, C21orf91, FGFR3, INKA2, RNASE7, ASNS, SGO2, SAPCD2, EI24, FBXO22, DDB2, SLC39A6, KIF22, LACC1, CSF3, TFCP2L1, STIL, KLK13, NSD2, ADAMTS7, HNRNPR, CROT, TRIM38, GTSE1, SLC43A2, LMNB2, TP63, TENT5A, SLC30A1, SCN4B, DNAJB1, GRN, ARNT2, TMEM63B, LRATD2, IL33, CYGB, CCND2, TP53I3, NCAPG, HNRNPF, CSNK1G1, RPS27L, CES3, SIDT2, PLAT, MXD1, GAL3ST4, MT2A, DUSP5, SULT2B1, CLU, EMP2, HNRNPDL, EPHA2, GPR15LG, MAGED2, USP11, EIF4EBP1, GAA, KIF4A, DBN1, KLF7

Column: 41419_2024_6969_MOESM3_ESM.pdf-2-MAL
Genes (84): RCC2, FOSL2, SLC38A5, P4HA1, KREMEN1, PDLIM2, PRIM1, DNAJB5, NR2F2, C19orf33, CCNG1, RECQL4, CAMK2N1, CHAF1A, WDR76, SLFN5, ATF4, PRKX, CXCL1, E2F2, PNMA8A, TSKU, GJA1, PKMYT1, FGFR3, TNFRSF14, SRSF2, HNRNPDL, IP6K2, CDCA3, THBD, INKA2, S100A3, ARRDC3, PAQR7, TONSL, TMEM63B, CLIC3, NECTIN1, CDCA5, TINF2, ALDOA, DNAI3, LRAT, CNTNAP2, BHLHE40, KRT6C, MAOA, TNC, GSS, CLSPN, USP1, MEX3D, SLC29A1, CSNK1E, PLA2G3, NLRP1, DSG4, SLC1A6, RRAD, CKAP2L, TOB1, ALDH7A1, SYDE1, HAGH, BCLAF1, RBL1, U2AF2, IFI44L, SRSF1, KRT31, GSDME, PKP3, SLC41A1, PRR11, ZFC3H1, MMP14, LMNB1, ID4, KIF24, RACGAP1, USP20, LAMTOR2, FANCI

Column: 41419_2024_6969_MOESM3_ESM.pdf-3-TBC1D2
Genes (85): EIF4B, SLC29A1, SYTL2, LTBP1, NLRP1, LRATD1, CDKN3, ANXA1, RTN4RL1, SDC4, CDCA7, SYTL1, TTK, ARSA, ARHGEF4, HSPA4L, CIT, PLA2G4D, ATF4, NCAPH, SLBP, NUPR1, PAICS, SMIM10L2A, NABP1, SSRP1, TIMP3, NFIX, GPSM2, BIRC5, NFIC, DKK3, CASZ1, LBR, H2AZ1, SEMA3G, CDT1, PAQR7, TAB3, NUMBL, BTBD19, RAD51C, CSF1, XG, KRABD3, FAS, SPAG1, ECT2, SKP2, SLAMF7, SRSF2, TOB1, ABCA12, PARP1, CES2, KNL1, LRP1, ITM2B, TSPAN14, RGS16, GINS2, NUP62, DUT, PI4K2A, GRK6, FABP5, AVPI1, GAS2L3, HSPA5, PTPRF, AARS1, BCAT1, SPTBN1, SLC1A5, TMEM97, HNRNPD, ANKRD65, FKBP5, SRSF7, CTDSP1, AREG, CENPA, SPTLC2, SMC4, ASS1

Column: 41419_2024_6969_MOESM3_ESM.pdf-3-CRABP2
Genes (86): MMP9, PRR5L, CDCA8, TMEM229B, TRIM8, KIRREL1, CMTM7, SKA1, PPARD, PGP, ICA1, SAMHD1, TIGAR, CAV1, RARRES1, ARID1A, AURKB, SLC3A2, DSE, TGM1, PHF20, TERF2IP, HSPA4L, HSPB1, ABCG1, PCYT2, MARCKS, PTGS1, KRT24, ARHGEF2, BAIAP2L2, ASS1, RNF123, H6PD, CCN1, MARVELD1, MIDEAS, NEDD4, ATAD3B, CBX5, SYNM, KPRP, MAPKBP1, SCRIB, POFUT4, HACL2, POLD3, RFX5, COL5A3, SSH3, TPX2, MCM5, ITPR1, TRIB3, GPI, MARK4, PNRC1, BRCA2, PTBP1, DNMT1, MAFB, CENPO, PABPC1L, TUBB, CA9, BLOC1S2, ERO1A, CD44, PLA2G4E, KLK13, CA12, IFRD1, TPBG, FANCD2, MTHFD1, MELK, SEC14L2, SPRR3, ERRFI1, CSNK1G1, RINL, ZWINT, POLD1, GAPDH, IDI1, DTYMK

Column: 41419_2024_6969_MOESM3_ESM.pdf-4-ANP32E
Genes (89): CLMP, AGBL5, BAX, NRP2, RAC3, GPX8, APLN, MDC1, KCTD11, DOCK8, FOXM1, ANO1, DHX15, PPM1D, KIF20B, MRPL39, CDK5R1, RCC1, H2BC21, AIF1L, MAB21L4, NRARP, PTHLH, GPC1, BLOC1S2, MICALL2, MTUS1, NTN1, IFI27, SET, HDGF, IQGAP3, ITM2A, ABHD4, TMEM123, PLAU, ZNF195, EGFR, FBXO5, PRKAB1, MCM2, CDH4, OSTM1, COL4A5, SQLE, DOCK1, ARHGAP19, FHL2, CSPG4, MYADM, RRP1B, PAQR4, SLC38A1, FUT3, KRT6C, MT1E, H2AC6, DPYSL4, PML, FASN, RPL10A, STMN1, TRAF4, SPIN4, CD274, ALDH7A1, SORBS3, HSP90B1, TNK1, RNPEP, TICRR, DAZAP1, WSB1, MMP14, ARHGAP23, FHL1, SLC16A2, LAD1, SPRR1B, HERC5, THBS2, UBE2H, EHBP1L1, GPR87, RNF220, BICD2, PYCR1, UBL4A, RFX5

Column: 41419_2024_6969_MOESM3_ESM.pdf-4-CDC20
Genes (88): RPS23, MPZL2, TTK, TK1, EIF1AD, HES4, MCM10, SLC12A4, SOAT1, EML2, OSTM1, PEG10, SDK2, ADIPOR1, EVI5L, MTHFD2, NRM, MCM2, MRTO4, ABCA7, WEE1, LMNB2, ELOVL6, NGFR, CENPI, ETS2, LFNG, CLTA, PKP1, BDH1, EXO1, BCL11B, PPM1B, APBB2, XBP1, ERG28, LAMB3, ARHGAP21, ID2, PRODH, CAVIN3, SYNCRIP, WARS1, ZNF561, YPEL5, CENPN, SPTSSA, AMZ2, PTPN6, TEP1, RMI1, DUT, ST6GAL1, FNBP4, PDK1, PGK1, PRPF4, FEN1, CDK1, MAP4K4, UBLCP1, STIL, KRTDAP, WHRN, LRRC23, LGALSL, KIFC1, SERPINE1, WDTC1, ASF1B, ZNF703, UNC13D, SATB1, ORC1, SDC3, RPS27L, RBBP8NL, GINS2, PHGDH, NSD2, MAT2A, SLC6A11, NBEAL2, HNRNPU, HSPB8, POLR1G, SLC35D1, ADRB2

Column: 41419_2024_6969_MOESM3_ESM.pdf-5-TFAP4
Genes (86): CEL, PHGDH, MT1X, UBTD1, PRDM1, MCM4, TCF19, ATP5IF1, EFNA3, CNTRL, CDC50A, ZNF185, TNFRSF10A, ALS2CL, WDR1, EVPL, HNRNPA1, LRRC8A, PIF1, TUBA1C, S1PR5, KCNN4, MOV10, TMEM40, KPNB1, HMGA2, UTP20, PARP14, MROH6, AFAP1L1, PIMREG, MELK, PCK2, MIDEAS, PNRC1, ABTB2, SF3B3, THRAP3, KIF15, ATP6V1A, MAPRE3, CIC, GSDME, PCYT2, TINAGL1, KCNK6, ARAP1, MAZ, TNFSF9, GABRQ, DMKN, PARP10, EPRS1, DHCR7, MAD2L1, CAD, NEK2, GCLC, IKBIP, SLC35E4, TTYH3, BNC1, SDSL, OVOL1, ANXA4, TBL1X, TUBB4B, PLOD2, ATF3, PKD1, G2E3, RNF144B, DDIT4, KANK3, H1-10, KNSTRN, ZNF395, ATAD2, LRP8, DKC1, TRA2B, HIF1A, TMEM109, VWCE, TCF3, STAT2

Column: 41419_2024_6969_MOESM3_ESM.pdf-5-RPS23P8
Genes (82): TRAK1, OAS3, SPEN, NOTCH1, TOMM5, IMPA2, HR, KRT7, ANKRD37, SH3GL1, APOBEC3A, ATOSB, SETBP1, RRS1, RGS14, PITPNM1, TTYH3, HELLS, KHSRP, SMTN, ISCU, ADAMTS1, PCDH7, KRT34, CAVIN2, SUOX, EEF1A1, CCDC28A, PHLDA1, NCAPH, SOX15, TCAF2, ARHGAP11A, UBE2H, NLRX1, SPC25, NCKAP5L, CCNO, NPDC1, SLC38A1, TMC4, TUBG2, CDH3, CDK4, ACAA2, MASTL, KDM7A, GDI1, CDT1, ELP1, FZD8, BIRC5, SRSF5, SRP9, EIF4EBP2, PPP1R3C, TPI1, AMIGO2, SACK1A, SBSN, UTP20, TFDP1, SEC23A, CASP9, ALDH1A3, TGM2, KLF16, SLC2A3, ZNF180, ATAT1, FOXM1, SMC2, MFSD12, UNC119, CEP55, ARTN, MAB21L4, MYEOV, CALCOCO1, NECAP1, EIF5A, ZC3HAV1L

Column: 41419_2024_6969_MOESM3_ESM.pdf-6-PTPRU
Genes (87): CPEB4, SMPD1, CYP2W1, CDCA5, KRTDAP, INPP1, UQCC1, CDK1, GJA1, SLC7A5, WEE1, NUF2, RAD21, PFAS, SLCO4A1, KDSR, CLIC1, KIF18A, SHCBP1, NOLC1, CNFN, RBM14, RASSF5, LCE1B, FARSB, DPYSL2, ATOSA, CNOT12, SHROOM2, SIPA1, MYC, DUSP14, CHD4, ANTXR1, ISCU, PTP4A1, ZNF367, EMP3, NCKAP5L, JDP2, SHF, TIPE1, SPRR3, E2F8, MAPKBP1, SERTAD1, BLVRB, YPEL5, TCOF1, TMEM132A, GBP6, NPM3, CABYR, RPS6KA2, PCDH7, FOSL2, PDLIM1, UBTF, CCND1, PGAP4, EPAS1, TRIP13, ABCC2, ARRDC4, PLIN4, GART, NAV1, ACSS2, CKAP2, SLFN5, LAMB1, UPK2, CHEK1, ARHGEF3, HERPUD1, CST3, PLEKHO2, IL1A, IRF1, SPRR1A, GPRC5A, WNT7A, BDH1, PEX6, ARHGEF1, STAT3, PLK4

Column: 41419_2024_6969_MOESM3_ESM.pdf-6-FAM207A
Genes (85): ZNF503, PLEKHG5, BRI3BP, KPNA2, SLC25A1, C9orf72, CASP4, FRMD8, RGS12, EIF3B, CNFN, FZR1, INCENP, FAM8A1, NCAPH2, CDC7, TARS1, OSBP2, ELK3, INPPL1, TOP1, LIMA1, TRIM22, RUFY2, ARRDC4, CLSTN3, ATAD2, LRRC8A, CAVIN1, TAP1, NRK, CA2, YWHAH, CALR, CA11, RASSF7, ILRUN, BUB3, GPX8, RNF6, DYNC2I2, RRP7A, RPN1, ALKBH5, UBR1, DCBLD2, TIPE3, INO80D, NAA50, SAMD1, LY6D, NUP62, SLC16A14, RPL6, CTCF, LAD1, RAPGEF3, TIMM13, CYP26B1, PLCH2, OSBPL2, PROCR, PRKD2, VANGL1, ARAP1, TP63, TENM3, MIF4GD, LAMA3, TCTN2, F11R, PPCS, PURB, CYSTM1, OAS2, TOMM40, SMIM29, PLIN4, CHST6, CHAF1B, TRA2A, ITGA2, RBM14, CSRP2, RPS6KL1

Column: 41419_2024_6969_MOESM3_ESM.pdf-7-SLC2A9
Genes (87): SALL2, DISP2, PTMA, CCN1, BEX4, PGM2, POLR2A, FANCE, FRMD4A, DSP, BMAL2, MZF1, DEK, EPS8L1, IGSF3, MVK, TLE4, HSPG2, DKK1, RAI1, BLCAP, ZNF79, ADH5, PSTPIP2, F2R, SESN1, NAPRT, HNRNPA2B1, CAPN15, STAT1, CYB5R2, SLC9A1, CDCA7L, AEN, CAMKK1, PGLYRP3, ABHD15, TRIAP1, GGT1, CSTB, SRC, DBF4, EPPK1, ZNF496, TREM2, BRCA1, MTSS1, CPT2, LSS, DHRS7, MIS18BP1, SGPP2, SHMT1, MAP3K6, FAT2, MINDY3, CDCA4, NLN, YARS1, ENC1, MCM10, CDKN2B, PRSS23, TSPAN3, LPCAT1, PTK7, SLC19A1, CDC25C, EMP1, P4HA2, MCMBP, CD44, SNN, SYNCRIP, ECM1, TMPO, TCHP, ODF2, AZIN1, PBK, YPEL3, B4GALT2, IGFBP3, ASB13, NFIB, PADI3, HAP1

Column: 41419_2024_6969_MOESM3_ESM.pdf-7-SIDT2
Genes (85): ETV4, TLN2, RASA1, SREBF1, UPK1B, GOLGA7, SEC31B, SCARB1, KRT6B, PLOD1, LRATD2, GNPDA1, CEP68, JAG2, RUSC2, KNTC1, CEP78, EZH2, IFIT3, ACSS2, RBM19, TAGLN, TRIAP1, SYT8, MGLL, CDC14A, CHMP5, RPS6KA2, ARL4D, SBF2, CRAT, ERH, ALDH2, RDH13, CDCA2, DUSP5, NFIL3, RABGGTB, EIF2AK2, EGLN1, MARF1, EPHA2, SMC1A, WDR27, AUTS2, SHTN1, GMNN, DTX2, IQGAP3, GTF3C3, DGKQ, ERCC5, SDF2L1, GPX3, KLHL21, SNAI2, SUGP2, PSAT1, SLC7A5, STC2, MAGOH, THOC3, SLC25A29, ACOT11, SESN1, CTDSPL, GRN, PHLDB3, JMY, PACS1, ERF, ITPRIPL2, CAPRIN2, SNX2, FUS, MR1, TRIM25, EDA2R, SP1, FADS1, ENTPD6, LY6K, FBXO11, SLC35F3, KIAA1586

Column: 41419_2024_6969_MOESM3_ESM.pdf-8-MSH2
Genes (86): NGFR, ISM1, KAZN, MNMIP1, BNIP3, TRIM26, KREMEN1, ATAD3B, GNL3, PLXNB1, SERPINE1, NACA, CENPI, FXYD3, TMEM45A, PTGES3, CCT5, NEFL, ZSWIM8, PHPT1, NDE1, RHOD, FBXW7, TRIM7, HCFC1R1, MIDN, STX12, NOS1, DUSP1, CYP4F3, ATP6V1E1, YBX3, CALCOCO1, DUSP4, MRPS34, PLA2G4F, FERMT1, SLC7A1, LAMP1, MRC2, SYDE1, CARM1, MTHFD1, AMD1, EXOC7, PKP3, SERPINB5, STOX2, METTL8, JAG1, CMBL, CAPN14, ANKRD35, CEP164, EFNB3, PLEKHF1, RAB3B, ZFYVE1, APLP2, MRTO4, GLS2, PTGES, PRXL2B, GRHL3, ACTA2, LRRFIP1, EWSR1, E2F7, GDNF, SCPEP1, MTCL1, UBE2T, BLM, CDK18, RAD51, PCSK9, ACSF2, PCBP4, ZNF385A, TRPV3, SSBP3, ARL6IP1, FLNA, SSX2IP, HAGH, SYNRG

Column: 41419_2024_6969_MOESM3_ESM.pdf-8-EHD1
Genes (86): TTC9, USB1, NCBP2, NUP153, PDCD4, SH3BP2, KCNN4, INO80, SLC16A5, TRIO, MAGED2, OSMR, NAV2, XG, ZNF740, SLC2A6, KANK3, TMEM135, FTL, CARD10, FBRSL1, PHLPP1, CDC25A, TRIR, ARSA, CKS2, RAB13, B4GALT3, SEMA3A, JPH2, TUT4, KMT2C, RTN4R, ULK1, CCNB1, CORO2A, FAS, FCGRT, ARG2, SEC14L1, BRIP1, TRA2B, ZFP36, FOXO4, SLC16A9, TMEM8B, AK7, PSMB9, B3GLCT, APPL2, SLF2, IL17RA, DYNC1LI1, IL1RAP, GPR87, PGAM1, DSC2, DHFR, COXFA4L2, RTN4RL1, APLP2, SERPINB1, MYLIP, GSTM4, NFIX, UBASH3B, SLC20A1, ADCY6, PYGB, LCN2, PCNA, DSP, EIF2AK4, ABHD14B, CRIM1, CYBRD1, ISG15, NHSL1, NUCLEOLIN, NDC80, NFKBIE, CENPF, PPFIA4, HMGN2, RYBP, TNIP1

Column: 41419_2024_6969_MOESM3_ESM.pdf-9-TBX3
Genes (85): ZER1, CASP10, TEAD4, RNF123, HYLS1, ZFP36L1, STARD5, EHD1, RCAN1, REXO2, TYMP, SLC38A5, RAET1E, BAIAP2L2, SRSF3, PEAR1, CALD1, TUBGCP3, LIF, PKP1, RXRA, MYO5B, AK1, ACOX1, DHCR24, NIN, PRSS12, GOT2, IQSEC1, ILF3, CDC42EP3, NCF2, PRKAB2, RBM38, AXL, MLLT6, MFAP5, WDR5, MTMR4, KAT2B, NRF1, ZFHX3, HIGD1A, ICAM1, IFRD2, GPRIN1, ARHGEF39, PIP4K2C, EPHX1, S100P, ATAD3A, ISG15, KRT7, FBLN2, BTBD10, PRKD2, YWHAH, OSBP2, PDS5A, GCC2, VSIG10L, MAF, PLP2, ATP6V1H, ACACA, RAPGEFL1, ICMT, CBX3, P3H2, FBXO44, CYP3A5, PRKRA, MARVELD2, UPP1, EBP, SNX1, GUK1, FBL, SF3A2, HSPB8, RTL10, THAP12, GLUL, DIAPH1, LYPLA2

Column: 41419_2024_6969_MOESM3_ESM.pdf-9-SRXN1
Genes (82): TUBB1, GRAMD2A, SLC2A5, S1PR5, NDC1, PRC1, ZNF790, CCNA2, SPAG4, ANKRA2, KPNA5, MAPRE2, CHML, ATAD5, PLAU, TM2D1, CDK5RAP2, PSMA6, ARL6IP1, POLA1, HIBCH, SLC4A11, CELSR1, MAPK7, B3GALNT1, MON2, IFNGR2, ATP8B2, DGKA, LRP5, SLC8A1, SMAGP, CLIP2, SULF2, THRAP3, STEAP1, PAIP2, JDP2, SLC67A1, RNF222, RPUSD1, TBC1D4, HCFC1, CNOT6, VEGFA, CRYBG2, SPRED3, POLB, GNL3L, NUCKS1, FERMT1, ATP5IF1, PRSS22, SNRPN, MZT2A, MEF2D, CRKL, ZRANB2, INAFM2, ANKLE1, BMP6, GPALPP1, SRSF11, PFKP, NOTCH3, SLC2A4RG, VOPP1, TOPORS, ADTRP, TMCC3, ERCC1, MFSD6, DEPDC1, BBS12, TMEM222, BRPF1, ANKMY1, DMGDH, RAP1GAP2, RPS28, TIMP1, G0S2

Column: 41419_2024_6969_MOESM3_ESM.pdf-10-ALDH4A1
Genes (86): CENPB, HSP90AA1, SLC35E3, BEND3, LRRC4, MYBPHL, IGSF9, PCNA, SMARCA4, BARD1, TKT, BLNK, SLC6A8, LCAT, PTPN6, PTPRE, ELOVL6, NCEH1, ADA, SNRPA, ABLIM1, ARHGEF16, TARS1, LYNX1, CEP192, CYRIA, DDX21, ID3, BCLAF1, CDH3, APOBEC3G, PPP1R14A, NUP98, JAG2, CYB5R1, TST, MRPL3, POLR2H, NBEAL2, CCDC90B, VEZF1, PTBP1, DHX9, EXOSC2, SUV39H1, PRNP, RIGI, PDPN, ESPL1, MAP4, PNPO, CHADL, ULK1, SH3PXD2B, SKA3, POLD1, SEC31A, TACSTD2, PGBD5, TYSND1, STEAP3, RPS6KA4, SEPHS1, CHAF1B, ID2, TBC1D14, HIPK2, HMGB3, CEP170B, LTA4H, KIAA0513, TENM3, HEATR1, BACE1, SLC52A1, RIPK4, REEP2, CKAP5, LY6D, TLCD1, CAVIN3, NTPCR, TTLL4, EPHB2, HSD17B10, ULBP1

Column: 41419_2024_6969_MOESM3_ESM.pdf-10-MIR205HG
Genes (80): H4C9, YDJC, CST6, HACL1, GRB7, NSDHL, ANXA8L1, H2AC8, AGO4, GABRE, CTU1, SHCBP1, BEX4, PEX19, ATP6V0E2, NCLN, DTL, JPT1, SPDL1, YPEL3, PLD3, EPGN, BLM, CENPU, TSC22D3, NKD1, HDIP1, GOLGB1, NOS1, SH3YL1, DLX1, PKP2, NUP188, LZTS2, EDN1, RGP1, STAG1, TYMP, SKI, DNAJC9, BAHCC1, C1RL, PDE6D, KLF6, ZER1, SIX4, SKA3, ARFGEF3, OGA, SERTAD4, CCDC57, RAC2, MAGED1, RIMS3, CLN6, PES1, EIF4A3, TMEM45A, OLFML2A, CUL7, GADD45A, CAPG, ZBED3, GNG7, ROR1, BRCC3, DAG1, NAGLU, ITGA5, ARID1B, JMJD8, IL18, NEBL, ADGRF4, UTP3, ARFGEF2, STN1, ITGB1BP1, MAN2C1, IDS

Column: 41419_2024_6969_MOESM3_ESM.pdf-11-RRP1
Genes (83): RHOBTB2, TJP2, HES6, GALNT11, POLE2, ITFG1, SLC1A4, RAN, NHLH2, ATF5, SYNC, MUC19, SLC6A14, MYRF, BBS7, RHBDF1, VIM, USP1, EXOSC8, A2ML1, INSYN2A, TLE3, SSR2, RBL1, SHISA6, S1PR1, ADISSP, MTHFD2, DCLRE1A, SLC9B2, DVL1, CTNNAL1, PEMT, HHAT, OAS3, CHAC1, LRRC8B, SMC2, INPPL1, DTYMK, GALNT18, SLC25A20, NTN4, E2F1, RALGDS, SIRT2, PTCHD4, NUCLEOLIN, POLD3, LTBP2, CTSC, PAPLN, CNOT6, PIP5K1A, CRIP2, SPDL1, RBMX, AGPAT5, CHST3, SOWAHB, ZFYVE21, PCDH1, TMEM8B, PCDHGC3, DSE, ANXA3, AP1B1, MVD, USP13, SPTBN2, ORC1, USF1, SREBF1, AQP3, CDR2, ATG4A, CNN3, SLC35G2, CS, PLK2, MAGED1, INTS13, JADE1

Column: 41419_2024_6969_MOESM3_ESM.pdf-11-BTBD19
Genes (82): CEACAM19, CHRAC1, ZNF613, HSPA5, EPS8L2, THOP1, CAMK2G, SETD1A, PPP4R1, CYFIP2, ING1, GCNT2, FOS, BARD1, HAS2, CYP20A1, LRRC75B, GPR108, ARHGAP45, LANCL2, MYORG, B3GALT6, KIF5A, FLVCR1, RILPL1, AMD1, VAMP2, ZNF318, TRIM2, HNRNPD, CBX2, CKAP2, HYAL1, TIMELESS, BICRA, SPINK5, ZNF555, IGSF9, B4GAT1, DDX3X, ICMT, ALDOC, UPK1A, ZNF266, TMEM147, SPINK6, BTN2A2, MBTPS1, ENC1, EIF4G2, MYADM, GLUL, CYP1A1, TMEM184A, CDH16, CHORDC1, YY1, MSANTD3, CTSC, PKD2, TRAFD1, ALMS1, DUOXA2, RORA, DNAH5, MBD5, TM9SF1, HNRNPA0, IMP3, AP1S3, SESN2, TTLL5, SLC4A7, CCDC90B, ALAS1, RPF2, VEGFC, COQ8A, SH2D2A, NAT10, LARP1, VEZF1

Column: 41419_2024_6969_MOESM3_ESM.pdf-12-CDC25A
Genes (87): USP28, SMYD5, STX6, PTGFRN, CEMIP2, OASL, TOPBP1, LRRC20, NQO1, RECQL4, TECPR2, DSG4, KCNQ5, HNRNPA0, PRIM1, CDC7, TCF7L1, HIBCH, HMGCL, IVNS1ABP, DRAM1, TINF2, TENM4, PDE4A, QSER1, FBRSL1, TBL1XR1, PTAFR, PITX1, TAF3, APOBEC3F, CDV3, FPGS, ADCY6, TSC22D1, EFNB1, CCDC127, RINL, HMGXB3, SDK2, SMARCC1, DLK2, OGDH, LARP1, HMGB1, APEX2, TRIM59, MAP3K10, TNFAIP1, TERF2IP, PTMS, MON2, IRS2, FBXL18, STT3A, ZSWIM6, ZFP90, PLXNA2, EFHD2, UAP1, SNRPD1, LOXL2, GALE, MN1, CCNK, LRRC8D, GNAI1, COL12A1, GPR155, SHMT2, SERPINH1, ANKRA2, PRICKLE2, CLCN5, TCERG1, CHD7, C11orf24, ACLY, SMC3, CCNG1, IRF2BPL, XPR1, SLC43A3, IGFBP4, STAG1, EML2, TRAK1

Column: 41419_2024_6969_MOESM3_ESM.pdf-12-FSCN1
Genes (79): NOMO1, FAXC, SLC4A2, UST, EVI2B, FRG1, MEST, KIAA1958, TRAF4, ARHGAP42, PKN3, MRC2, FBL, GDE1, TUBB4B, FYN, SERPINH1, ATP9A, PPP1R26, LTBP4, ERI1, SPATS2, PNISR, AJUBA, NUCB1, ELOVL7, STEAP2, BTBD10, NHERF2, IGFL2, TBX18, SDCBP, NICOL1, CYP2S1, ENTPD4, ACO2, TRIM41, MAK16, TUT1, RFC3, ELOVL4, MUC16, PABIR3, NAB2, AIMP2, CASP14, GATD1, SP110, PRKAR1A, PPM1A, ANKRD18A, NUPR1, BAG5, HNRNPUL1, ABLIM3, CDC42EP1, TMEM106B, ROGDI, SALL4, GCSH, SPTLC2, PALMD, PARD6G, FIGNL1, STING1, ESCO2, GLT8D1, ISYNA1, MMAB, GDF11, NLGN2, STX16, STK17A, POLR2L, PLCB2, LETMD1, PBXIP1, NMD3, NAPB

Column: 41419_2024_6969_MOESM3_ESM.pdf-13-FUBP1
Genes (86): DBNDD1, COL27A1, ALDH1L2, CCDC8, ST3GAL4, GABARAPL1, SYNE2, SEC14L1, MAD2L2, PHB2, PGPEP1, PLXNB2, RRS1, FKBP9, NSG1, NAV3, GNS, MANBA, CELF2, LRAT, PNLIPRP3, ENOPH1, UBE2J1, RIF1, VEGFB, B4GALNT3, KLHL36, ATP2C2, PKMYT1, GIT1, NT5DC2, ANXA5, RTN4R, SUPT7L, NDRG2, DYNC1LI2, NUP153, COA7, PRAG1, THAP4, NEO1, NFE2L1, OBSL1, PKP4, C1orf21, XPO5, PDK1, TFDP1, ANKFY1, SDF2L1, MBD2, NANOS1, MPZL1, RFNG, CCDC92, ZNF318, TNC, EIF2B2, MTNAP1, CPT1A, EPHB3, LRRC58, LYAR, FRMD8, TCP11L1, SPRYD4, UBE3B, SFXN5, TRIM8, APPBP2, NISCH, CCS, TMEM184A, PSAT1, SUSD6, EPN3, VRK2, WNT10A, GOLGB1, STEAP4, MTA2, TSHZ1, CDK4, DCPS, PES1, NDC1

Column: 41419_2024_6969_MOESM3_ESM.pdf-13-RWDD2A
Genes (78): BOP1, AGO2, VWA5A, CTSZ, BAZ1B, ENO1, TMEM68, MOAP1, WDR45B, CAPN7, FAM3D, PDPN, MPHOSPH10, PSTPIP2, GPR180, CTBS, ZBTB11, SLC25A13, METTL22, RSU1, DENND2B, FER1L5, SLC39A6, USP53, KIF13B, TOMM22, ECT2, PI4K2A, LEMD3, MBD2, FAM167A, GRHL1, RPL3, LANCL1, LIPT2, LRRC41, SLC16A2, KDM4D, FAM185A, MAP3K13, ZDHHC1, LYPLA1, PRXL2B, ACAD9, PPP1R3B, TMEM160, DCLRE1B, RFWD3, CENPP, LRRC20, BBLN, SLC9A7, MIA3, IL4R, LRG1, PEAR1, FAM110A, ADH5, CNP, CDH24, BCL2L1, PPL, TMUB1, NOSIP, RAD51AP1, HEATR1, TMEM268, FAABTP, SPAG5, SCP2, CC2D2A, ARMC6, TEDC1, ZCCHC3, IFRD2, ABI2, ABCC3, POLE

Column: 41419_2024_6969_MOESM3_ESM.pdf-14-CCDC85C
Genes (84): TSC22D3, NME4, PTK6, NOP16, SH3KBP1, ARHGDIA, PPP1R14B, PXT1, FRMD4B, DLX1, BMP2, TRIM3, TNIP1, PHLDB3, AKAP8L, PLCXD2, HAAO, S100A3, NIPAL3, ALDOC, ING5, SLC2A4RG, PINK1, CCDC60, LAMC1, KDM4B, ANXA7, NLRP10, DTX2, CERS4, SOX4, SMCHD1, ELL, CNBP, CITED2, SNX2, CYTH1, IMPA2, BIK, SACK1C, ACTG1, LRIG1, UCK2, RAPGEF1, SLC39A14, HPDL, EIF5A, RGMB, HAS3, SOX13, ZC3HAV1, PREPL, TRIM5, SH3BP1, PCYOX1L, DTL, TRIM35, AGPAT3, PRKACA, CROCC, POGK, DUSP10, ARHGAP33, EIF3E, PTP4A2, KLRG2, SLC9D1, PARP2, PLPP2, RGS10, ZC3H12C, IER5, ZNF425, DQX1, VILL, MICALL1, PUS7, ZNF655, LCE1E, HNRNPUL1, HSPB1, CORO2B, SOX15, TFAP2C

Column: 41419_2024_6969_MOESM3_ESM.pdf-14-TSPYL2
Genes (22): STEAP1B, STAT5B, BTG1, NAPG, GLT8D2, KRIT1, GAS2L1, ASB2, ORMDL1, GARIN2, TFAP4, BAIAP2, TMEM50A, TRPT1, MAP1LC3B, AUNIP, PITPNB, TRMU, UBR2, RPS6KA1, P3H4, SERPINB2

Column: 41419_2024_6969_MOESM3_ESM.pdf-15-STAMBP
Genes (84): KRT19, USP54, CD59, SS18, PGAM5, MMP9, BRCA2, SFPQ, CASP3, FGFR2, MARK4, STON2, PSAP, NONO, MTFR2, ETV7, E2F2, SEH1L, MTHFD1L, RASA1, ZNF37A, LDB1, CFAP251, PEX1, REPS1, NSF, SMAD5, IFNGR2, EPB41L4A, NPNT, PCED1A, ZBTB2, WDR62, NECTIN1, PIK3CD, LPCAT4, GRAMD2A, SSR3, TNFRSF21, RIN1, ARHGAP31, SAMD1, BLTP3A, CILK1, POLA1, SLC50A1, RIOK1, GTF3A, CDK5RAP2, DTX4, SPRED3, STOM, SUPT6H, CFAP97, TONSL, FJX1, HNRNPH3, POGLUT1, SLC25A12, KDM4A, MEAK7, POLE, ATP6V0D1, P4HTM, IMP4, PITPNC1, HNRNPU, PPP2R2D, SOCS4, BAZ1B, HSPA12A, AP3B2, WNT5A, MPHOSPH10, FADS3, ZNFX1, C1orf74, H2BC5, CASP14, BCAS4, BORA, NSMAF, RRP7A, NOP14

Column: 41419_2024_6969_MOESM3_ESM.pdf-16-FIGNL1
Genes (84): ACP5, AAK1, WBP11, LTB4R, ARMCX3, ERO1A, FAM169A, DEPDC7, PTK2B, IFT27, SERPINB2, PITPNM1, AGO2, PUSL1, SMYD2, MTMR12, ZNF207, PER3, TUBA1B, CBX2, MYO1D, SBF2, NSMCE4A, PRR12, LRRC59, ARRDC2, ATP6V0A1, AGRN, PPA1, HES2, ICE2, CAST, APEX1, TMEM63C, HCAR2, AK4, UTP18, UBR1, ANAPC2, CTBP2, CCDC9B, COQ8A, SRSF8, ACTL6A, RALGPS1, PTTG1, MYO1C, RHOC, ARRB2, DDX60L, NUP160, APLP1, MAL, TSPAN10, CSTF3, AUTS2, AMOT, TGFB1I1, TIFA, CHST2, NEDD4, PATZ1, LRRC8C, GATA3, BOD1, TMED4, LYSMD3, GLDC, CASD1, TBCEL, AK3, USP9Y, CCM2, RPUSD1, KLF10, TANC1, BCL2L12, PCBP1, ITPKB, GAS2L1, MLST8, WDR82, RUMY2, FAM219A

Column: 41419_2024_6969_MOESM3_ESM.pdf-17-FBXL16
Genes (85): POMT1, STARD10, G3BP1, MSN, TTLL3, CHST14, TMEM175, ITGAM, MOB1B, ARFGAP1, KLK7, NOL4L, RNF145, CTDSPL, WDR18, RASSF10, PHLPP1, PDGFC, DARS2, SLX4, IGFL2, FAM171B, VPS72, SETD5, PRKCD, AHNAK2, CFAP92, NEK6, GYS1, LRRCC1, TRUB1, CDC42BPG, PIM3, SMARCA1, CSRNP1, ISG20L2, TLCD3A, TNFSF10, DHRS3, TMEM263, THSD1, LSP1, ARF6, ERF, CDK2, SAAL1, OSBPL5, RFWD3, TBC1D4, RFC4, IGF2BP2, APOOL, PRDX6, OTUB2, TMEM79, NAPA, VKORC1L1, TYMS, TLE1, MRPS6, HAS2, HMCES, TRAF2, MYO6, TSEN15, RAD23A, GSTP1, TMEM59, NUAK2, TEX9, MAFB, C3, AXIN1, MFAP2, NLE1, APOBEC3D, AAAS, F11R, LARGE2, ERCC6L, ACTB, PRSS16, COPS6, EPHA4, MRPL33

Column: 41419_2024_6969_MOESM3_ESM.pdf-18-SCRIB
Genes (86): WDR3, NEIL3, MPHOSPH9, G0S2, ZC3H7A, SYNM, CGN, SMAP2, CXCR2, KLF16, ALMS1, KRT1, MMP10, TPP2, MAST3, MTFR1L, SACS, ZNF672, RP2, NLGN2, MRPL17, PLD3, MRPS18B, IL13RA1, CLTRN, MIMS2, AFAP1L2, TRANK1, KIRREL1, AKAP13, ERRFI1, PPFIBP2, RPS19, CIMAP3, ADCY3, PMAIP1, PGP, MAL2, C6orf89, ADIPOR1, GPAT3, KCMF1, SLC25A5, RASSF1, SH3PXD2A, C18orf54, SEC24D, SBF1, DDX39B, CLSPN, GSTZ1, IL20RA, KMT5A, YJU2B, MSX2, HSPA9, VASP, MAN1C1, NAA15, TOMM20, UBB, FOXO1, FAM13C, PPM1J, NOP58, MIS18A, PCNT, TSR1, MARVELD1, TRPT1, RHOB, ABCA5, SACK1D, CDC6, CACYBP, C22orf23, MYO3B, CA11, CHAF1A, UROD, PRPS1, SCNN1A, ALDH3B2, DSCAM, LPAR2, NBL1

Column: 41419_2024_6969_MOESM3_ESM.pdf-19-GMNN
Genes (87): TENT4A, TTC27, EAF1, FEN1, LITAF, POLRMT, SCD, EDNRA, TTL, TMEM127, HTATIP2, F3, RNPS1, RRM2, DIS3L, STEAP1, CCNE2, BMP1, NOMO1, SLC35G1, CAMSAP1, PIK3R1, UTP14A, DNAJB4, FRMD6, MOB3C, ACO1, DOCK4, MPRIP, PABPC4, ADGRF1, SLC5A1, NID2, NBN, SPC25, CEBPG, EGLN3, KRTCAP3, MORC4, SLC24A1, MED12, TMEM45B, VCL, SLC35B2, ZMIZ1, ULBP2, LPCAT3, TCF20, DOCK11, LSM14A, RASIP1, TLE5, ARHGAP11B, S1PR3, PRKAR1A, GABARAPL2, TIMP1, RNASEH2B, DLL1, LDHA, TRPV1, TIMM13, BTBD2, THAP11, FBXO27, HDHD5, ARHGEF10, FANCG, PRR15, ADCY1, ZBED3, SLC16A9, DICER1, SNAI2, CIZ1, VCF1, FARP2, SLC41A1, STK24, SCMH1, USP7, RAC1, USP20, DDX5, INSIG1, RPS4X, NEFH

Column: 41419_2024_6969_MOESM3_ESM.pdf-20-IGF2BP3
Genes (83): NOP56, SPATS2, GCAT, SERINC1, SASS6, UNC93B1, SYNJ1, DNAJC18, NCKAP1, RANBP10, TIMM50, TIMCC, GABPB1, ZBED4, CCDC61, DDX39A, NOB1, WFDC5, UPK3B, PLSCR1, ABCD1, TRIM65, PPRC1, ADI1, CENPC, MGRN1, ZBTB5, YWHAE, DNMT1, EPB41L5, PRPF19, CTNNBIP1, CAMKK2, ABCA7, OTP, ABCG4, DCLRE1B, RUSC2, IMPDH1, PUS1, CXCL14, SYNGR2, ADAMTS14, RARA, ZNF146, SLC44A1, RNF26, FANCD2, DDX51, FAM111A, PDIA6, TMBIM1, TRMT6, CLCA2, OGG1, ABCE1, UBXN11, LAMB3, WDR26, USP18, SRSF5, CENPO, RPL12, KIF21B, MOSPD1, DEGS1, DDHD2, RANBP1, VPS39, CDKN1C, KALRN, GEMIN4, SDC3, DGKZ, KHK, SURF1, SCARB2, ERO1B, PRPSAP2, MKLN1, PUF60, NXT1, KCTD10

Column: 41419_2024_6969_MOESM3_ESM.pdf-21-GFM2
Genes (87): RSRC1, PSKH1, KLHL12, PORCN, GALNT3, FUT2, HOMER2, OSTC, CENPU, DDB1, MRPS2, SIPA1L2, CYLD, SLC9A7, IRX4, IGFL1, MRAS, ATP6AP2, RABEPK, POLR3K, CD320, TP53I11, DCAF16, NFKBIE, CASP8AP2, NUDT21, PRSS3, RBCK1, KHDRBS1, SHC1, RTL5, GADD45B, SERPINB3, MAPK8IP3, HNRNPK, DENND11, SIKE1, GRINA, SGCB, PYHIN1, NOP53, RAD51D, ZFPM1, NOC3L, LMF2, RTN4, B3GAT3, NOD2, BSDC1, SIRPB2, MCTP2, GPR180, ADD3, HMGCR, KLHL17, EXOSC10, MLLT10, GJB5, INF2, CISD3, ANKRD29, PAXX, NUCKS1, GEMIN2, KANK1, EPHX2, ABHD8, ABCD3, TCP1, RDH10, SON, VANGL1, IL1RAP, POLR3G, CLPTM1, PROM2, NRP1, PRRG2, ATP6V1F, NOCT, KIAA1549, FKBP1A, LRRC45, CPPED1, SEC63, TMCC2, TEDC1

Column: 41419_2024_6969_MOESM3_ESM.pdf-22-BUD13
Genes (86): DNAJB5, SERPINB1, RSPH3, SETD1B, NR5A1, ADM, KLF4, RBBP7, EIF3A, MAK16, CDC27, METTL22, FAM217B, ANKRD33B, SGSH, MTERF3, PTPA, ZNF433, MYOF, RGS4, SNRPB, MMP1, RGS3, SQOR, KRT78, ATG13, MACC1, SPRR2E, GPX2, TPR, PLA2G3, MANSC1, GDF11, CHD1, SND1, CTTN, HOXC13, MPI, ZKSCAN1, IGFBP2, CLEC16A, KMT2A, RSAD1, NAB2, SDC1, NRM, FHL3, SNUPN, ZFTRAF1, NIPSNAP1, NEU1, PCIF1, NR1D1, LAMA5, ABHD2, TAX1BP3, SLC16A5, WDHD1, SHANK3, CHEK2, SORCS2, TOM1L1, SFXN4, HNRNPL, TNFRSF12A, PPM1A, CCNY, RABAC1, SKA1, ZNF512B, RAB3D, RSL24D1, R3HDM4, IVD, RPAP1, GOLGA7B, ADAP1, OST4, PHYKPL, SORBS1, CSNK2A1, PPAT, CRABP2, GLIS2, SLC25A22, YDJC

Column: 41419_2024_6969_MOESM3_ESM.pdf-23-CUEDC2
Genes (85): GNAI2, ITGB4, EXO1, RCBTB1, ATP5MC2, KLHL23, SAE1, RABEP2, LRRK1, ARID4A, SIGIRR, FBXO41, PSMG1, PCLO, CYP4F22, PRPF4, EDARADD, DNAJC13, TSG101, MAU2, MATCAP1, KDM3B, MAP3K5, PHYH, FAF1, OAZ1, RAB3IP, DYRK1B, METTL27, ZDHHC1, MRPL24, ZNF215, B2M, RTTN, HSDL2, ZBTB7B, RAC2, MCC, PSIP1, NFIA, CUL4A, AGFG1, SYBU, MAGI1, NCOA4, UCN2, INSYN1, TNFSF4, RIMS4, RCN1, ACAA1, BCL2L1, TRIM28, TMEM177, GTF3C2, NPM1, PMF1, CD46, NCALD, NCK1, SEC14L2, CAPRIN1, PLTP, EME2, PDP2, BCR, NIPSNAP2, OAS1, KIAA0319L, C22orf39, SRSF4, UBA3, GDPD5, PLXNA1, SLC35A4, TP53I13, DNASE1, CEP131, IER3, UNC13D, CEP295, PPTC7, CDKN2C, FBXL12, POLD2

Column: 41419_2024_6969_MOESM3_ESM.pdf-24-SIMC1
Genes (83): ABCB10, RSL1D1, DNHD1, SPATA7, SSB, PBX1, SMARCB1, UBR3, PUM3, GRAMD1B, JOSD1, FBXO38, CALML5, ZNF383, KRT13, ABCB9, HNRNPA3, HPRT1, RAD18, AGTRAP, ZBTB7C, PITPNM3, HAUS8, DDX10, GTF3C1, PRKX, FAM174C, UGGT2, MRPS26, SLCO3A1, B3GNT3, ANKUB1, PLCH2, TPPP, AOPEP, NCOA7, MXRA5, LEPROT, CLDN15, CORO1C, SDHC, CKAP4, GALNT14, THRA, TMEM131, TET3, EVA1C, LIG1, SP6, MED29, CA12, TMEM268, DDAH2, SEMA3F, DONSON, BAHCC1, ELL2, STX16, POFUT4, NR1H3, PARP12, SENP5, CFL2, FGD6, SNRNP27, PAK1IP1, RPS6KA3, URB2, MPV17, EIF4H, LSM14B, ANKRD52, JADE2, ECI1, WNT7B, PODXL2, ITPK1, GATAD2A, MTCH1, DSN1, PRRC2A, FAXDC2, TSEN2

Column: 41419_2024_6969_MOESM3_ESM.pdf-25-CREBL2
Genes (80): TMEM68, CYP2J2, PLD5, S100A13, DCUN1D5, ECPAS, SMAGP, TPCN1, DAB2IP, CBR4, SLC2A3, ARF4, TNKS2, ZNF324, ZCCHC14, BCL6, UFD1, CLSTN3, SLC12A8, C1orf198, C10orf88, FOXN1, KMT2E, SCEL, ENTPD3, PRPS2, NAE1, QTRT2, ANKLE1, CHMP1B, SPTLC1, IPO5, CARS1, IFITM10, IRAK1, CTR9, SPRYD7, BAZ2A, GEMIN5, AKR1B1, TXLNG, NT5C, SBK1, RBMS2, PPP1CC, CTF1, FAR2, ALOXE3, DTD1, MAML3, PCF11, MEGF9, DIP2C, DAGLA, SMARCD1, TSR3, PLEKHA7, MXI1, DCP1B, ZFR, AUNIP, ESRRA, FRAS1, TMEM134, XYLB, FAH, NOPCHAP1, BCL11A, BRMS1, CEPT1, RHBDD2, PHETA2, SCNN1B, CORO1B, FNDC3A, SULT1A1, COL9A2, DMPK, KCNE4, SLC41A3

Column: 41419_2024_6969_MOESM3_ESM.pdf-26-ZNF81
Genes (86): CARD11, SNAI3, IFI6, BOP1, CDC42SE1, HASPIN, CDK14, DNAAF5, GBA2, APOBEC3A, RAB38, SPACA9, ITM2C, MTR, NPLOC4, NELFB, ARTN, MAN2B2, MAP1LC3B, FITM2, RHNO1, MKNK1, FADS2, ILF2, STK10, PARP9, SPRYD3, UBIAD1, AP1S3, SGO1, CRYBG2, PABPC1, ZNF480, RBM39, CYP2S1, AKAP1, MASTL, TRIM62, GMPS, SUN2, GLUD1, ANKRD18B, BCAM, SLC6A11, SIN3B, NEK9, NUP107, ENTREP3, RNF146, TRMT112, DIP2B, SURF4, ZNF654, RPS16, HAUS6, SHOC2, TAF13, OCIAD1, HCFC1, DNAJC9, CTNNB1, SH3TC1, TMEM238L, RUMY4, PLEKHG4, ACHE, TUT4, ZBTB40, RNF126, ITPRIP, GPT2, CYP27B1, RNF19B, PLEKHA8, SRCIN1, PDLIM7, TTC5, RNF19A, CERS6, HNRNPAB, HERC2, CHAMP1, SPIRE1, TSC2, TMSB10, MACROH2A2
